Source: Rummagene, which extracts columns of genes from supplementary tables. Genes are given as human symbols even where the study used another organism, and not in the table's order.

Genes (9): ADAM10 ADAM17 ADAMTS1 ADAMTS4 ADAMTS5 MMP9 TIMP1 TIMP2 TIMP3
Column: v1.xml-Table_1-Unnamed_0

Genes (10): ADAM10 ADAM17 ADAMTS1 ADAMTS4 ADAMTS5 GAPDH MMP9 TIMP1 TIMP2 TIMP3
Column: v1.xml-Table_2-Unnamed_0

Paper: PMC2907504
